Source: Rummagene, which extracts columns of genes from supplementary tables. Genes are given as human symbols even where the study used another organism, and not in the table's order.

Genes (15): ATP9B, FAM120A, HSDL2, ITGB5, LASP1, MED13L, MEF2C, PLPP4, PUM2, R3HDM2, RAB5C, RPRD1B, SERPINE2, UBP1, ZNF536
Column: ijms-25-07548.nxml-Table_2-Parent_Gene

Paper: PMC11277404
